Paper: PMC4792199
Source: Rummagene, which extracts columns of genes from supplementary tables. Genes are given as human symbols even where the study used another organism, and not in the table's order.

Column: cmo-10-2016-005.nxml--GENE_SYMBOL
Caption: (P < 0.0009) differentially expressed genes distinguishing the two patient groups is listed in **Table 3**  List of the top most highly significant differentially expressed genes distinguishing patients with CNS2 from patients with CNS3SEL1L3LONP2C19orf52ZNF549MCHR1LOC100130370ERCC1PIM2C11orf21PRRC2ALOC100288310FLJ10489MYBBP1AACTG1P4COL24A1EYA3KIAA1211LEZH1RAI2HUWE1LILRA6BAALCFOXO3EFEMP2CMIPLMAN1LRSF1MAGEL2SOCS2-AS1OCLNLOC158863LYL1LOC100506114CNOT1R3HCC1SH2B1AGFG1SLC25A24TAMM41CCDC85C
Genes (33): AGFG1, BAALC, C11orf21, CCDC85C, CMIP, CNOT1, COL24A1, CRACDL, EFEMP2, ERCC1, EYA3, EZH1, FOXO3, HUWE1, LILRA6, LMAN1L, LONP2, LYL1, MAGEL2, MCHR1, MYBBP1A, OCLN, PIM2, PRRC2A, R3HCC1, RAI2, RSF1, SEL1L3, SH2B1, SLC25A24, TAMM41, TIMM29, ZNF549
